Source: Rummagene, which extracts columns of genes from supplementary tables. Genes are given as human symbols even where the study used another organism, and not in the table's order.

Genes (35): TRPM2, ATP2B2, DNAH8, RPTOR, GPSM1, FAM178B, IGSF21, GLIS1, LY6L, UMODL1, MICAL2, MPPED1, ZNF16, TPCN2, PERP, CACNA1B, EHD1, TMEM175, RHBDF1, COL18A1, C1RL, GRM7, SPPL3, SLC24A1, KHK, ESYT2, KIAA1671, TMEM255B, RALYL, RBFOX3, MAML2, SLC22A8, SERP2, IQSEC1, RUNX1
Column: 12915_2023_1753_MOESM2_ESM.xlsx-S11-Unnamed_3
Caption: in exons of genes with CS < 0 and CS > 0 for every K56**2**  Additional file 2: Tables S1-S24. Table S1. Comparison with CRISPR/Cas9 screen on known genes. Table S2. Average TPM. Table S3. Comparison with CRISPR/Cas9 screen on lncRNAs. Table S4. Number of IACFs or non-phenotypic insertions in different genomic elements. Table S5. Clusters generated from simulated positions. Table S6. CACFs obtained from simulated positions. Table S7. Number of CACFs in different genomic elements. Table S8. Odds ratio of IACFs or non-phenotypic insertions in different genomic elements. Table S9. Odds ratio of insertions inside or outside of the CACFs in different genomic elements. Table S10. Conservation scores of the phenotypic vs non-phenotypic insertions based on IACFs or insertions located inside or outside of the CACFs. Table S11. InSETe information. Table S12. InSETT sequencing results summary. Table S13. InSETG sequencing results summary. Table S14. Expression of novel genes (InSETGs) or novel transcripts (InSETTs or InSETes) in normal human tissues and primary cells based on the FANTOM 5 CAGE data. Table S15. Distribution of real and simulated TSS clusters in the genome. Table S16. Number of TSS clusters in the real and simulated data with or without overlapping CAGE tags in at least one human tissue or primary cell sample. Table S17. CAGE signal in real and simulated InSET TSS clusters. Table S18. RT-qPCR analysis of InSETTs and InSETGs. Table S19. RT-qPCR analysis of all InSETTs and InSETGs. Table S20. The log2 cytosol/nucleus ratio of the novel and annotated transcripts of MAML2 and ESYT2. Table S21. RT-PCR primers. Table S22. RACE primers. Table S23. RT-qPCR primers of InSETTs. Table S24. RT-qPCR primers of InSETGs

Genes (23): SLC22A8, DNAH8, RUNX1, SPPL3, RHBDF1, EHD1, C1RL, TMEM175, FAM178B, RPTOR, TMEM255B, SLC24A1, LY6L, PERP, ZNF16, MAML2, TPCN2, IQSEC1, ESYT2, TRPM2, COL18A1, KHK, ATP2B2
Column: 12915_2023_1753_MOESM2_ESM.xlsx-S12-Unnamed_3

Genes (9): SLC24A1, C1RL, ESYT2, MAML2, EHD1, ERC1, IQSEC1, DNAH8, COL18A1
Column: 12915_2023_1753_MOESM2_ESM.xlsx-S18-Unnamed_2

Genes (35): RBFOX3, MAML2, IQSEC1, RPTOR, GRM7, CACNA1B, ZNF16, TMEM175, GPSM1, COL18A1, EHD1, MPPED1, PERP, DNAH8, ATP2B2, TMEM255B, UMODL1, RALYL, SLC24A1, MICAL2, SPATS1, IGSF21, SPPL3, KIAA1671, TRPM2, GLIS1, C1RL, TPCN2, FAM178B, RUNX1, SERP2, SLC22A8, RHBDF1, KHK, ESYT2
Column: 12915_2023_1753_MOESM2_ESM.xlsx-S21-Unnamed_2

Genes (8): DNAH8, C1RL, MAML2, ESYT2, SLC24A1, IQSEC1, EHD1, COL18A1
Column: 12915_2023_1753_MOESM2_ESM.xlsx-S23-Unnamed_2

Paper: PMC10675921
